Source: Rummagene, which extracts columns of genes from supplementary tables. Genes are given as human symbols even where the study used another organism, and not in the table's order.

Genes (5): BAG1, BAG3, BAG4, BAG2, BAG5
Column: zgfazz-13-10-942.nxml--Gene
Caption: GSE10072数据库（**表 3**  BAG家族基因表达与33例肺腺癌的关系Relationship between the expression of BAG family genes and 33 patients of lung adenocarcinomaBAG-1211475_s_atBAG-2BAG-3BAG-4BAG5202985_s_at

Paper: PMC6000578
